Paper: PMC10890620
Gene lists read by software from the paper's tables and supplementary files (Rummagene). Names were converted to human gene symbols, whatever the organism studied; row order is not kept.

Column: membranes-14-00043.nxml-Table_1-E3_Binding_Assay_Result_to_V5-Tyrosinase
Genes (5): RNF152 TRIM21 VPS41 RNF41 ZNF598
